Paper: PMC4932708
Source: Rummagene, which extracts columns of genes from supplementary tables. Genes are given as human symbols even where the study used another organism, and not in the table's order.

Column: 13075_2016_1054_MOESM1_ESM.xlsx-Sheet1-Symbol
Genes (543): EGR1, APOBEC3B, LAMC3, CXADR, MYC, GDPD5, CTSS, HIF3A, IL13RA2, ETS2, APOBEC3A, MAP3K8, CTSE, BCL3, MCTP1, PERP, RGS16, CDH13, ZNF112, TSPAN1, TNFRSF17, TYMS, FLT4, PRODH, SELE, PTPRO, LIMS2, PDGFB, MT1F, MOXD1, LMCD1, KRT19, AKAP12, CCN1, ARHGEF10, KRT13, ACVRL1, PRKAG1, ZBTB16, GCHFR, NRGN, BHLHE40, CXCL14, SASH1, CXCL3, ABCC3, CEMIP2, IRX5, FMO1, CDH5, FAM107A, SCO2, ADGRG3, PGGHG, YIPF5, PPP1R15A, MT2A, WIF1, ICAM2, GINS1, RGS9, IER2, LMO3, GGH, HBEGF, CDH3, PRX, EGR3, RGCC, CCR5, SPRY4, TIMP3, CCN2, CD69, CCDC68, CLDN8, DCPH1, ZNF816, ASPM, CXCL13, IL33R, RHBDF1, PIGA, ARMC1, LDLR, FABP7, KRT17, SLC14A1, IL12A, AADAC, SHC2, EIF1AY, SERPINB5, FOSL2, IL1R2, EDNRB, SPSB1, ZNF331, CLEC4M, E2F8, UCK2, GPR183, CCL13, MSLN, DEPP1, KLRF1, HSPB8, IDO1, NME5, SOX17, TMEM74B, CD38, S100A8, G0S2, PXDC1, SGCG, FKBP2, ZNF552, CHSY1, CR2, RND1, PKNOX2, PRDM1, MAFF, TRIB1, ZBED8, GLS2, RASIP1, AGTR2, PLAT, SLC6A4, TCIM, PTGIR, PRDX4, LTK, ST3GAL5, GNLY, IL1B, RAPGEF4, MARCHF1, TMEM45A, GPNMB, TIPARP, PCNA, PLPPR4, GZMB, ST6GALNAC5, CH25H, SEL1L3, C21orf91, TNFRSF4, CKS2, NR4A2, GPR87, EMP1, VIPR1, CLDN5, CRYM, ERP29, SERPINF1, SOCS3, IL4R, ADH1C, PFKFB3, TAL1, TDO2, DKK1, NXF3, NMU, CASKIN2, GDF10, NAP1L3, NTRK2, PF4, HPGD, DIRAS3, ZNF750, PLPP2, COL3A1, LTB, PER1, ENTPD3, CENPU, KCNN2, H1-3, UPP1, LIPA, IDH1, DLGAP5, S100A12, KRT5, TM9SF2, OLFM1, HSPB3, SPHK1, NAT1, SLC44A4, GRB10, COLGALT2, FGF2, OVOL2, RAPGEF5, S100A3, PDIA3, PTX3, RUNDC3B, MYB, PBK, TMEM204, CXCR2, STEAP4, CPVL, CSF3R, ARAP3, FSTL3, UPB1, CFB, KRT15, TRIM36, CXCL2, ELAPOR1, CCL2, APOLD1, HEY1, CYP1A1, DPYS, KANK3, TNFSF15, DPP6, ZKSCAN7, STXBP6, CPM, CD163, KCNMB4, MEOX1, IL18RAP, TLR7, ITPKC, PCOLCE2, EDN1, ITGA10, ARID5A, PER2, CYP3A5, RAMP3, PHLDA1, IGFBP2, NOX4, EFCC1, COX7A1, PLA1A, DUSP2, ANO2, MT1M, MMP1, ASB9, HBB, FOSB, PRELP, C1orf116, AQP5, CRISPLD2, MT1X, SPINK1, SLCO2A1, ABL2, CHI3L2, SCGB1A1, GOLM1, COL15A1, MSH2, S1PR1, MAD2L1, ANGPTL4, ELF3, ITGAM, STEAP3, THBS1, CSF3, NFKBIA, CYBB, LYPLA1, PDGFD, CCL18, HACD3, CXCL8, PITPNC1, DUSP1, C6, HES1, SOD2, FOXA1, SLC19A2, LRRC32, CEBPA, KLF9, USP9Y, F3, CCL20, SERPINB1, MAP3K6, MT1G, ARHGEF15, SEMA3G, NUSAP1, SERPINE1, TP53I3, CAVIN2, SLC22A3, FZD6, CLEC1A, MED24, MS4A4A, TOP2A, LGALSL, SYNM, NCAPG, GPR18, BMP2, GPM6B, CD27, GSDME, NR4A3, DSG2, FABP4, LIAS, VEGFC, CAMTA1, FOS, FCN3, SOSTDC1, TMEM100, IL18R1, ADGRL2, DDX3Y, BTK, CRLF1, PCLAF, ITGA5, GRP, COMP, GDE1, RETSAT, MT4, PER3, MYDGF, PPP1R3C, CEBPD, CASP6, BATF3, DCAF1, CFI, KLF2, LMNA, EGFL7, RARRES1, PRR16, ELF5, NQO1, SGK1, DCLK1, EYA2, MSX1, KIF20A, SLC2A3, CCL4, DSC3, NFIL3, AGR2, CX3CL1, IFI27, WFDC2, KDM6B, GDF15, TMEM260, PTPN13, CD83, EAF2, PNMA8A, NEDD9, PTGS2, GALNT12, FKBP1A, AGER, SGPP1, RRAD, GFPT2, TNFAIP3, IL15RA, WFDC1, FOXF1, CCNL1, SPP1, CTSZ, H1-4, FLRT2, SAC3D1, PKIG, SCGB2A1, FERMT1, RGS2, GLB1, ARPC1B, ADAMTS8, BLNK, PDE4B, MIA2, AHCY, SST, SPINK5, COL1A1, HIRA, SCG5, ICAM1, JUND, BAX, TPBG, SDC1, ADM, MX2, CKAP2, ACKR3, PLK3, SLCO4A1, SPAG6, DOCK6, NES, EPB41L4B, KLF4, ARC, GADD45B, OLFML2A, PLS1, CCNB1, CCR2, ADORA2A, TRIP10, FRAT2, PCDH12, GMNN, HBD, LILRA5, STC1, FUT1, KIAA0040, CLEC3B, PTPRZ1, SLC6A14, JCAD, TIE1, TFRC, CREB5, ANO1, LIF, HAS2, CDC20, DUSP8, GANAB, NOTCH4, FGFR2, NUAK2, ADAMTS1, ATF3, RBP4, STEAP1, HMMR, MMP7, CYP2J2, SIK1, MMP19, CEP55, RHOB, CEP15, HILPDA, EREG, CCNB2, JUNB, TM7SF3, ADGRE2, CEACAM6, CTSC, DSP, RALA, KDM5D, NAMPT, CP, STC2, HDC, MAP2K3, ZFP36, DUSP6, VGLL3, GZMH, DUSP5, TMEM231, IL7R, S100A2, FPR1, CDK1, CA3, ADRB1, H2AC8, JUN, SCARB1, ZWINT, BCL11A, NNMT, SDF2L1, CDKN1A, NR4A1, POU2AF1, DPP4, ZC3H12A, EFNB2, CXCL5, RRM2, POSTN, CXCL6, IGF1, TBC1D8B, PTPRB, IER3, TRIM2, IL6, THBD, SOCS2, CA4, GPX3, KIF11, SEC14L1, ESM1, AMPD1, MEOX2, SLC25A37, IRF1, NDRG4, KLF6, NTS, PELI1, BTG2, H4C5, RGS1, FOSL1

Column: 13075_2016_Article_1054.nxml--Abbreviation
Caption: expression. Pearson’s correlation was tested between selected upregulated and downregulated miRNA (see Additional file **1**)  Strongest positive and negative correlation between the most expressed messenger RNA (top upregulated and downregulated genes) and miR-155/miR-21/miR-4459 lung expressionMMP1MMP7KRT15S100A2PDIA3CDH3IL13RA2IGHMSPP1GPR87RRM2CTSEAADACCXCL6CR2TYMSCXCL13SCG5MEOX1TOP2APOSTNIL6SERPINE1FOSBMT1MDDX3YRND1IL8NXF3CSF3CCL2PTX3IL12ACCL20GADD45BESM1CXCL2SLC6A4SLCO4A1KDM5DS100A12HAS2
Genes (41): TYMS, IL12A, KDM5D, CCL20, CCL2, SLCO4A1, CSF3, CTSE, FOSB, IL13RA2, MMP7, GPR87, CXCL2, DDX3Y, MEOX1, TOP2A, PTX3, S100A2, CXCL6, CXCL13, RND1, PDIA3, S100A12, AADAC, SLC6A4, SERPINE1, ESM1, SCG5, CXCL8, NXF3, CDH3, MMP1, POSTN, KRT15, RRM2, SPP1, IL6, GADD45B, CR2, MT1M, HAS2
